Paper: PMC6707024
Gene lists read by software from the paper's tables and supplementary files (Rummagene). Names were converted to human gene symbols, whatever the organism studied; row order is not kept.

Column: Table_2.XLSX-coex-F-FAvsO3-Unnamed_1; Table_2.XLSX-coex-F-FAvsO3-Unnamed_14; Table_2.XLSX-coex-M-FAvsO3-Unnamed_1; Table_2.XLSX-coex-M-FAvsO3-Unnamed_14; Table_2.XLSX-KO-F-FAvsO3-Unnamed_1; and 1 more
Caption: sexes under OxS, was significantly upregulated in co-ex males compared to females (Figure 5A, **Supplementary Table 2**)  Expression levels of target genes by differentially expressed miRNAs in response to FA or Ozone by qRT-PCR  Click here for additional data file
Genes (27): SMAD2 PPARA CDK7 CCND1 TLR3 MMP2 STAT3 GAPDH IL10 IL2RG MYD88 IL6 CCNE1 EGR2 CDK2 JUN MTDH E2F3 ARG1 TLR2 TNF MYC IL4 BCL2 CCND2 PTEN AKT1

Column: Table_2.XLSX-KO-F-FAvsO3-Unnamed_14; Table_2.XLSX-KO-M-FAvsO3-Unnamed_14
Genes (25): IL2RG AKT1 CCNE1 ARG1 STAT3 CCND1 PTEN TNF MYD88 CDK2 EGR2 BCL2 MYC E2F3 MMP2 TLR2 TLR3 GAPDH PPARA IL10 CCND2 MTDH CDK7 SMAD2 JUN

Column: Table_2.XLSX-M_vs_F-Coex_M_vs_F
Genes (27): STAT3 TNF MYD88 MYC BCL2 CDK2 TLR3 CCND1 CCND2 AKT1 SMAD2 IL4 TNFSF12 MMP2 CCNE1 E2F3 MTDH EGR2 CDK7 PPARA IL6 JUN TLR2 PTEN IL10 ARG1 IL2RG
